Paper: PMC13702129
Gene lists read by software from the paper's tables and supplementary files (Rummagene). Names were converted to human gene symbols, whatever the organism studied; row order is not kept.

Column: v1.xml-Table_1-MMP
Genes (18): MMP26, MMP20, MMP7, MMP28, MMP21, MMP27, MMP14, MMP17, MMP16, MMP9, MMP12, MMP13, MMP15, MMP2, MMP8, MMP10, MMP24, MMP3
